Paper: PMC8275615
Source: Rummagene, which extracts columns of genes from supplementary tables. Genes are given as human symbols even where the study used another organism, and not in the table's order.

Column: 42003_2021_Article_2366.nxml--Ribosomal_Component
Caption: rates during development in schistosomula using publicly available proteomics data from Sotillo et al. 20**1**  Over-expressed (O.E.) ribosomal component proteins in cercarial tailsRPS9RPS13RPS18RPS19RPL12RPL13RPL 23RPL27aRPS15RPL24RPL9RPL15RPL6RPL7RPL17RPL13aRPS2RPL7aRPL14
Genes (15): RPL12, RPL13, RPL14, RPL15, RPL17, RPL24, RPL6, RPL7, RPL9, RPS13, RPS15, RPS18, RPS19, RPS2, RPS9
